Paper: PMC11226376
Source: Rummagene, which extracts columns of genes from supplementary tables. Genes are given as human symbols even where the study used another organism, and not in the table's order.

Column: v319.xml-Table_2-Variable
Genes (10): SF3B1, NPM1, FLT3, TP53, EZH2, IDH1, IDH2, ASXL1, DNMT3A, TET2
